Paper: PMC6656753
Gene lists read by software from the paper's tables and supplementary files (Rummagene). Names were converted to human gene symbols, whatever the organism studied; row order is not kept.

Column: 41598_2019_46917_MOESM2_ESM.xlsx-Table_S1-Supplementary_Table_1_-_Significant_differentially_expressed_genes_in_all_tested_cell_culture_conditions
Caption: gene (B2M - a component of MHC class I molecules.) (Fig. 2A and Table **S1**)  Supplementary Tables
Genes (29): ACTB, AHNAK, AKT1, B2M, BCL2L1, BCR, EGFR, ERBB2, ESR1, IGF2R, JUN, JUNB, MST1R, MYC, NF2, NFKB1, OCLN, PTK2, RGS2, RUNX1, SH3PXD2A, SNAI2, SNAI3, SRC, STK11, TNF, TP73, WNT5A, WWOX

Column: 41598_2019_46917_MOESM2_ESM.xlsx-Table_S1-Unnamed_6
Caption: gene (B2M - a component of MHC class I molecules.) (Fig. 2A and Table **S1**)  Supplementary Tables
Genes (29): ACTB, AKT1, B2M, CAMK2N1, CAV2, E2F1, FZD7, GNG11, IGFBP4, IL1RN, ITGA5, ITGB1, KRT7, NOTCH1, PTK2, RGS2, RUNX1, SERPINB5, SH3PXD2A, SMAD2, SNAI2, STAT3, TFPI2, TMEFF1, TP53, TWIST1, VIM, WNT5B, ZEB2

Column: 41598_2019_46917_MOESM2_ESM.xlsx-Table_S1-Unnamed_9
Caption: gene (B2M - a component of MHC class I molecules.) (Fig. 2A and Table **S1**)  Supplementary Tables
Genes (33): ACTB, AKT1, ATM, BAX, CALD1, DESI1, DSP, ERBB2, IGF2R, ILK, JAK2, JUNB, KIT, MAP1B, MDM2, MGMT, MSN, NF2, PLEK2, PML, PTK2, PTP4A1, RPLP0, SERPINE1, SMAD2, SNAI2, TGFB2, TGFB3, VIM, WNT5A, WNT5B, ZEB1, ZEB2

Column: 41598_2019_46917_MOESM2_ESM.xlsx-Table_S1-Unnamed_12
Caption: gene (B2M - a component of MHC class I molecules.) (Fig. 2A and Table **S1**)  Supplementary Tables
Genes (11): B2M, BID, BIK, CASP1, CYCS, DAPK1, GADD45A, NAIP, TNFRSF11B, TNFSF10, TP73

Column: 41598_2019_46917_MOESM2_ESM.xlsx-Table_S2-Unnamed_4
Caption: gene (B2M - a component of MHC class I molecules.) (Fig. 2A and Table **S1**)  Supplementary Tables
Genes (59): ACTB, AHNAK, AKT1, BCL2L1, BCR, CALD1, CAMK2N1, CAV2, DESI1, DSP, E2F1, EGFR, ERBB2, ESR1, FZD7, GNG11, IGF2R, IGFBP4, IL1RN, ILK, ITGA5, ITGB1, JUN, JUNB, KRT7, MAP1B, MSN, MST1R, MYC, NF2, NFKB1, NOTCH1, OCLN, PLEK2, PTK2, PTP4A1, RGS2, RPLP0, RUNX1, SERPINE1, SH3PXD2A, SMAD2, SNAI2, SNAI3, SRC, STK11, TFPI2, TGFB2, TGFB3, TMEFF1, TNF, TP73, TWIST1, VIM, WNT5A, WNT5B, WWOX, ZEB1, ZEB2
